Paper: PMC9201713
Gene lists read by software from the paper's tables and supplementary files (Rummagene). Names were converted to human gene symbols, whatever the organism studied; row order is not kept.

Column: 4635806.f2.txt--Supplementary_Table_2_Differentially_expressed_genes_of_ICI_clusters_in_the_TCGA-BRCA_cohort; 4635806.f2.txt--Unnamed_12
Caption: Supplementary Table 2: differentially expressed genes of ICI clusters in the TCGA-BRCA cohort  Click here for additional data file
Genes (213): CDH11, FSTL1, COL10A1, LTBP2, PCOLCE, BHMT2, IGF1, THY1, LY86, NOX4, PDE1A, ZFHX4, FN1, KERA, SEMA3C, SLIT3, DCN, F13A1, SNED1, CXCL12, CX3CR1, FEZ1, ENTPD1, LRP1, RIN2, CDH5, SPARC, IQGAP2, IGFBP7, DPP4, PDGFRA, GSDME, AKAP12, FLRT2, DACT1, PCSK5, SGCD, LAMA2, GALNT10, ZNF423, F2R, FHL1, DIXDC1, EFEMP2, TREM2, OLFML2B, ADAMTS2, COL1A1, GREM1, SSPN, EVI2A, FGF1, GRP, POSTN, ERG, SRPX, CCN2, CRTAP, ALDH1A1, MAFB, HGF, THBS2, TPST1, GNG11, LOX, PLXDC1, ADAM12, ADAMTS5, MFAP5, ECM2, CYBRD1, COL3A1, EHD2, RBMS3, SPON1, CNTN1, LOXL1, SNAI2, PLXNC1, GEM, COL14A1, NRP1, PRKG1, FAP, PDGFRL, PTPRM, DAB2, DPYSL3, ANTXR1, NNMT, GAS6, NAP1L3, COL6A2, PLSCR4, OGN, DDR2, FCER1A, FBLN1, COL8A1, CFH, BNC2, GAS1, SRPX2, MAGEL2, TACC1, COMP, ATXN1, GFPT2, COL15A1, PTPRB, FRZB, LDB2, AXL, MXRA5, ISLR, HEG1, FBN1, MATN3, NID2, FST, TGFB3, TNFAIP6, ZFPM2, POGLUT2, DKK3, PMP22, COL5A2, ITM2B, KCTD12, DPT, EDNRA, RECK, RCBTB2, RUNX1T1, COPZ2, NUAK1, OMD, CCN4, HNMT, COL16A1, TIMP2, NDN, CILP, LRRC17, LAMA4, SERPINF1, COX7A1, ANGPTL2, MN1, FMOD, SEC23A, ABCA8, HTR2B, ASPN, ELK3, OLFML3, SLIT2, JAM3, PECAM1, FGF18, COL6A1, IGF2, AEBP1, CTSK, LUM, PROS1, COL5A1, SEMA5A, ABCA6, TGFB1I1, CAV1, JAM2, COL6A3, EMX2, AOC3, CCN5, PLN, TGFBR2, COL1A2, PPIC, ROR2, PDGFC, PKD2, TIMP3, TCF4, SPARCL1, THBS4, CPA3, RARRES2, ITGBL1, C1S, SPRY1, ADRA2A, LMCD1, C1QTNF3, PCDH7, MAB21L1, CNIH3, ITGB5, PDGFRB, MITF, FBLN2, MRC2, LMOD1, GAS7, PDGFD, LAMB1, PRKD1, PRND, EVC, SFRP4, PDPN, MMP2

Column: 4635806.f2.txt--Unnamed_6
Caption: Supplementary Table 2: differentially expressed genes of ICI clusters in the TCGA-BRCA cohort  Click here for additional data file
Genes (239): PLCG2, BIRC3, C1QA, LILRB2, HLA-DMB, SPI1, RUNX3, SIT1, DOK2, ITGB7, ETV7, GNLY, VAV1, HCLS1, SPOCK2, P2RX5, CD79A, TNFAIP3, TNFRSF17, IFNG, IL15RA, UBASH3A, PSTPIP1, INPP5D, POU2F2, IL2RG, EVI2B, CD7, TRAT1, B2M, SLAMF7, SH2D1A, TAP1, GMFG, HLA-B, IL18RAP, TNFSF14, P2RY6, STAT1, CTSS, CXCR6, BTK, MAP4K1, GIMAP4, CD38, CSF2RB, ICOS, IRF1, NFKBIE, HLA-DOB, TRAF3IP3, PRKCQ, MS4A1, CD79B, CD86, LGALS9, CD96, GZMA, HLA-E, PSMB10, ISG20, ZBED2, CD3D, LCP2, HLA-F, MCM5, CCL13, HLA-DQA1, CCL19, CSF2RA, CD72, NCF2, SPIB, TRPV2, CCR2, LAX1, LYN, GFI1, FUT7, HLA-DPA1, MARCO, SH3BP1, LAG3, KLRD1, CD69, C1QB, NKG7, CD244, GZMK, IL15, IL2RB, XCL2, LAPTM5, LTB, HLA-G, IFI30, SLC7A7, PRF1, CD53, SLC2A5, IL10RA, BCL2A1, SLC2A6, SEMA4D, CD37, AIF1, HCK, FASLG, BCL11B, ARHGAP25, CD2, SLC15A3, LST1, TAP2, SELPLG, MS4A4A, HLA-A, HLA-C, CASP1, TFEC, PLA2G2D, SH2D2A, HLA-DRA, MNDA, SLA, LAMP3, PSMB9, AOAH, CCL8, PSMB8, LAIR1, CCR7, CTSW, HLA-DQB1, GPR171, CD3E, CD8A, BIN2, LY9, CD48, HLA-DPB1, TCL1A, FMNL1, DUSP2, PIK3CD, APOBEC3G, HK3, CD19, GIMAP5, MYO1F, CXCL13, FCGR1A, CXCL11, CXCR3, POU2AF1, CTSC, FGL2, SLAMF8, CXCL10, PTPRC, CXCL9, CRTAM, SOCS1, NCF4, IL32, IRF8, ADAMDEC1, TYROBP, CD74, PIM2, DOCK2, APOL1, LGALS2, CD6, FCN1, ITK, EBI3, CCL4, ITGAL, LILRB1, LTA, CD5, BIN1, ICAM1, RARRES1, IL2RA, PLAC8, BTN3A2, GPR18, FCER1G, IL7R, GZMB, PTGDS, PLEK, CD40, ZAP70, APOL3, CD4, STAT4, HLA-DMA, CORO1A, CCL5, GBP1, AIM2, CYBB, CD163, ARRB2, SELL, PTPN22, LCK, SP140, CTLA4, CYBA, CST7, TBX21, TNFRSF1B, PILRA, CCL18, CEBPB, ICAM3, ITGB2, TRAF1, SLAMF1, ARHGAP15, RAC2, VPREB3, C2, CCR1, WAS, CD3G, PDCD1, KLRB1, CD14, KCNAB2, LILRB4, WARS1, PTPN7, LPXN, CCL2

Column: 4635806.f3.txt--Supplementary_Table_3_ICI_signature_genes_A_and_B
Caption: Supplementary Table 3: ICI signature genes A and B  Click here for additional data file
Genes (380): GPR171, ZNF423, PSMB10, CD53, MCM5, CLDN5, CDC25A, IGF1, KIFC1, CD72, PDGFRB, PTPN7, KERA, CD48, ADAM12, SPRY1, CD3G, MICAL2, PDE1A, CDCA8, C2, CKS2, RANBP1, PKD2, PRF1, FBN1, CDC25B, CCL4, MCM10, SEMA5A, SCN7A, NFKBIE, PCDH7, IL2RA, CORO2B, LILRB4, E2F2, CD7, F2R, GALNT10, SLAMF7, CYBA, MARCO, CD3E, DKC1, CCL18, FUT7, LMO2, CDC20, CTLA4, THBS1, IL6ST, BHMT2, TGFB3, UBL3, MYO1F, GTSE1, ACVR1, DCN, PDZRN3, WARS1, PTPRM, COL1A2, KCTD12, BNC2, HCLS1, CD74, PTPRB, NKG7, SOCS1, TYMS, CDO1, JAM3, FRZB, UBASH3A, RBMS3, MAP4K1, EMCN, POSTN, ANTXR1, CCNB1, ASPN, CD79B, CXCL10, P2RX5, CTSW, MELK, TRIP13, CDT1, ARHGAP6, MAP1A, TCL1A, EZH2, EXO1, ZBED2, HK3, IL2RG, FASLG, DOK2, SLIT3, KCTD3, IGF2, LTA, P2RY6, SLAMF1, FAP, MCM7, TPX2, FEN1, ISG20, XCL2, COL6A3, PLK1, PLSCR4, KLF9, SNRPC, CCL19, GPRASP1, FBLN5, ICOS, LAG3, CTSC, STARD13, PRKG1, PSTPIP1, AIF1, SGCD, TK1, NCF4, GLT8D1, MAD2L1, COL5A2, C1QA, PLEK, MAGEL2, CD14, EBI3, MAB21L1, PLCG2, COL3A1, FHOD3, HMGA1, ITGB2, PCSK5, TBX21, NID2, IFNG, CDH5, PRC1, KIAA0232, SELL, EVC, ADAMTS6, POU2AF1, JAM2, UBE2C, CCNE1, CCNA2, BIN1, TYROBP, CST7, PARVA, RRM2, ABCA6, WAS, CCL13, ESPL1, KIF4A, TNN, ITGA8, WDR62, ZFPM2, TROAP, CD40, PHLDB1, TGFBR2, OMD, CCNB2, H2AZ1, FLRT2, RUNX1T1, LST1, PLA2G2D, FZD4, SNRK, LY9, SCUBE2, GNG12, TTK, INPP5D, MYCT1, TAP1, SPIB, SH3BP1, CCR7, SORBS1, FCN1, STARD8, CXCR3, CDCA3, SH2D1A, FOXM1, LCK, CENPA, FMNL1, PELI2, ZAP70, CD96, LAMP3, SIT1, MS4A4A, LZTFL1, SH2D2A, LSP1, OGN, CIT, PTTG1, LTB, TACC3, AR, LRBA, IFI30, HSPG2, PGM5, TRAT1, SLAMF8, SPON1, DCHS1, MYO5C, F2RL2, TNFRSF1B, COL1A1, TEK, AIM2, ATXN1, SPAG5, AKAP12, FYCO1, RAD54L, FANCA, GMFG, ERG, ATAD3A, MYL3, MEOX2, DIXDC1, LEPR, MMRN1, AURKB, ELK3, CHEK1, ABCG2, IL18RAP, COL14A1, PSMB9, PTGER3, AOC3, SNED1, PTGDS, PJA2, MXRA5, ITGAV, EDIL3, ICAM3, CYBRD1, DGKI, DKK3, SPARC, CAV1, PIM2, HEG1, CRY2, SLIT2, NR3C1, ABCC9, BIN2, FHL5, GLI2, MYBL2, NEDD4, NEIL3, RNASEH2A, ASF1B, KIF2C, FABP4, ELN, TCF4, ADAMDEC1, PROS1, NDN, CD6, PIK3CD, KLHL4, CEBPB, C1QTNF3, PTPRG, CALCRL, UTRN, GNLY, RGS5, PKMYT1, LTBP2, PLAC8, CCL5, PDGFD, SPI1, RAI2, LGALS2, PDCD1, HSD17B4, GZMA, ALDH1A1, E2F1, CD79A, KIF13B, ALDH6A1, DPT, CD3D, KLRB1, ITK, COL10A1, CD2, DOCK1, BUB1, LILRB2, IL10RA, CXCR6, CD38, PRKCQ, CDH11, BLM, C7, ITGBL1, LRRC17, KIF20A, ARHGAP25, SNRPA, NUAK1, ANK2, CORO1A, TAP2, ECM2, RNF103, GZMB, LAMA2, THBS2, SPARCL1, CD244, ZFHX4, GAS7, SYNE1, NAP1L3, ARHGAP15, BIRC5, DUSP2, SLC24A2, HMGB2, CH25H, CSF2RB, SP140, PECAM1, RAC2, NBEA, BCL2A1, DNAJC16, CD37, MRTFB, COL16A1, LDB2, EDNRA, C1QB, CD5, ABCA8, SPOCK2, ETV7, GNG11, LAPTM5, GIMAP4, GZMK, RECK
